Gene lists read by software from the paper's tables and supplementary files (Rummagene). Names were converted to human gene symbols, whatever the organism studied; row order is not kept.

Genes (410): TNC VTN PI16 CFHR5 VASN CFL1 PROCR VILL ANTXR1 CELSR2 MASP1 SLC38A10 C1QA PCYOX1 BTD MINPP1 POSTN ITIH4 HBD CA1 DMKN ZNF275 F5 OLFM1 SERPINA3 ADAMTS13 LAMA2 MRC1 ENPEP REG3A RNASE4 SERPINA1 CPN1 NID1 APOC3 MST1 APOE ECM1 BLVRB LCN2 HSP90B1 ALCAM FETUB ABI3BP FGFR1 ENPP2 APOC1 CD5L MGP ACVR1B RBP4 CNTN1 SAA2-SAA4 CDH1 ADGRG6 WFDC3 IGF2 PVR CCL14 C1orf56 HSPG2 TMSB4X HYDIN SERPINF2 OTC COMP KRT16 C9 SERPINA4 CHGA PLXDC2 CPN2 KRT10 KRT6A P4HB PFN1 FUCA2 APOF GLIPR2 PRG4 LTF MMRN1 RARRES2 FUCA1 FGG CPB2 ICAM1 CFH APOM CFD FBN1 CIT IGFBP2 COL6A3 GAPDH C1RL HBA1 PZP ISLR HAVCR2 AFM PLA2G7 C1S F9 C4A COLEC11 KRT14 PROS1 IGFBP4 GPI PPBP CSTB SOD1 ADA2 APMAP PON1 LDHA ITGB1 TFEB ATRN LAMP2 APCS CP NAGLU TXN HSPA5 CD44 MYOC F10 TTBK2 SERPIND1 REG1A PLTP PRDX2 ANG TKT LYZ SERPINA11 ORM1 TAGLN2 PF4 SERPINA10 FCGBP C4BPA ROBO4 PGLYRP1 KNG1 F13B NRP1 EPHA1 AGT KRT1 TALDO1 PPIA CSF1R ANPEP FAP PCDHB12 APOA2 COL18A1 TGFBI CRISP3 THY1 ADAMTSL4 C2 ADIPOQ NCAM1 C1QC NPC2 ITIH1 PAM FCGR3A LCP1 ART3 VWF F12 IL6ST CETP COLEC10 KIF20B ICAM2 CLU ENO1 APOH ALDH16A1 DSC1 SPP1 GUCA2A ALB ACE DBH DAG1 ITIH3 FBLN1 RHOXF1 PON3 SERPINA6 QSOX1 MPO LCAT RNASE1 SCGB1A1 OIT3 KLKB1 TLN1 BST1 BASP1 CA2 APOD S100A8 ALDOA APOA1 SERPINA5 PCSK9 CD163 TXNDC5 CD248 F7 PLG MEGF8 HBB CAT MASP2 PROZ SERPINC1 MBL2 SELL SBSN ACTB VCAM1 CDH5 A2M TMSB10 CALR GGH PTGDS CPLANE1 ACTA1 SERPING1 PROC IGFALS PRG2 NEGR1 DPP4 CRTAC1 PKM THBS1 PTPRJ CCDC185 C6 LBP OAF ACTR8 C8G C3 SERPINA7 LGALS3BP PIK3IP1 SAA1 COL15A1 TNXB TIMP1 LRP1 HYOU1 APOB LGALS1 CRP F2 MMRN2 PEBP4 MSN B2M SUMO4 LTBP1 SHBG IGFBP5 CFP SELENOP AHSG S100A9 CD59 CDH13 AOC3 LUM MMP2 ANTXR2 CTBS MAN2A1 HP FN1 CST3 LDHB F11 MCAM ACTN2 PTPRG CTSZ FGA C7 TDRD9 CCDC149 HPX CFHR1 PGK1 SERPINF1 FTL GP1BA PDIA3 CNDP1 CD93 JCHAIN LYVE1 AMBP CD109 TF KRT6B IL1RAP GSR SPARC CLEC3B SERPINE2 TFRC CFHR2 A1BG ADAMDEC1 APOL1 F13A1 LRG1 MAN1A1 TTR APOA4 MMP9 DSG2 ORM2 CHL1 GSN LMAN2 SLC27A4 C1QB YWHAZ KRT9 AZGP1 C1R VNN1 TGOLN2 MB VSIG4 CHRD ARID3A ALDOB MYO1C PSMD14 CFI FGL1 CD14 PCOLCE CORO1A SFTPB APOC4 C4BPB GNPTG IGFBP7 FCN3 SPARCL1 GKN1 SSC5D C5 CAMP PGLYRP2 HGFAC LPA ANGPTL3 OGN EFEMP1 COL5A1 CFHR4 ENG SOD3 GC EXTL2 VDAC1 GPLD1 HABP2 CHGB RPS6KA3 C4B IGFBP3 ITIH2 SPP2 SAA2 THBS4 ZBTB39 PEPD GP5 DPEP2 GPX3 C8A HRG IGFBP6 COL6A1 GM2A CHRDL1 KRT2 ITLN1 AXL FGB CHI3L1 BCHE CACNA2D1 C8B
Column: 12882_2023_3146_MOESM1_ESM.xlsx-TableS1-Unnamed_1; 12882_2023_3146_MOESM1_ESM.xlsx-TableS2-Unnamed_1
Caption: only with protein accessions with no gene association were excluded from the analysis (Table **S1**)  Supplementary Material 1

Genes (58): PPBP YWHAZ LTF CPN1 HABP2 FBLN1 CD59 CALR MST1 RNASE1 C3 ACTN2 APOL1 MMP9 MAN2A1 APOC1 IGF2 LAMP2 PPIA IGFALS TKT CCDC185 PF4 SPARC ACVR1B C1QC APOB TF WFDC3 TTR FGFR1 TDRD9 COMP TMSB4X ACTB TXN A2M CHRDL1 CAT MSN FETUB ARID3A CFH S100A9 THBS4 C1QA ACTA1 CFHR5 COL5A1 CETP S100A8 APOM COL6A3 FTL PKM CACNA2D1 PGK1 C1QB
Column: 12882_2023_3146_MOESM1_ESM.xlsx-TableS3-Unnamed_0
Caption: only with protein accessions with no gene association were excluded from the analysis (Table **S1**)  Supplementary Material 1

Paper: PMC10122383
